Paper: PMC8705864
Gene lists read by software from the paper's tables and supplementary files (Rummagene). Names were converted to human gene symbols, whatever the organism studied; row order is not kept.

Column: ijms-22-13603.nxml--Gene
Caption: 516 proteins. After z-score normalization of the betweenness centrality parameter, the 21 DEGs in **Table 2**  DEGs with betweenness centrality outer than 95% after z-score normalizationRPS27AUBA52NCOR1MAPK3ESR1KRASPTGES3NCOR2RB1SNW1SEC13MAPK14TBL1XR1RAC1NCLSRSF1PTPN11DUTNCBP1POLR2AARRB1
Genes (21): DUT, RAC1, NUCLEOLIN, UBA52, PTPN11, NCBP1, PTGES3, SNW1, RPS27A, POLR2A, SRSF1, SEC13, ARRB1, KRAS, RB1, MAPK3, NCOR1, TBL1XR1, NCOR2, ESR1, MAPK14
